Paper: PMC5421934
Source: Rummagene, which extracts columns of genes from supplementary tables. Genes are given as human symbols even where the study used another organism, and not in the table's order.

Column: oncotarget-08-25334.nxml--SNP
Genes (6): CCND1 CDKN1A CDKN2A IKBKB TNIP1 TRAF6
